Gene lists read by software from the paper's tables and supplementary files (Rummagene). Names were converted to human gene symbols, whatever the organism studied; row order is not kept.

Genes (18): AIM2, APIP, CASP1, CASP4, CASP8, CXCL10, GSDMA, GSDMD, GSDME, GZMA, IL1R1, IL1R2, NAIP, NLRC4, NLRP1, NLRP3, RIPK3, ZBP1
Column: f46cb2bbeea87c58447e944c.xlsx-Sheet1-Unnamed_0
Caption: cohorts of the COVID-19 Host Genetics Initiative release #4 (October, 2020) 22 (Fig. 1e, **Table S3**)  Supplemental Table S3: eQTL data

Paper: PMC8366805
